Source: Rummagene, which extracts columns of genes from supplementary tables. Genes are given as human symbols even where the study used another organism, and not in the table's order.

Genes (35): GJA1, FAAP100, CYP7B1, SOAT1, ACTC1, GPR18, MICALL2, COL21A1, DPP4, BMPER, TEX14, CNMD, TGFBR2, LPL, FYN, TSKU, SERPINE2, VCAN, ACER3, DBN1, SLIT3, MYH15, CPXM1, G0S2, NFKBIE, LRP4, LSAMP, ACKR4, SERPINF2, ATP2C2, ADAM12, TNNI1, MYL10, CTHRC1, BCL6
Column: 12864_2025_Article_11963.nxml-Table_1-Gene_name

Genes (40): ABCF2, TPI1, SLTM, ATP23, RYR1, PDLIM5, DCUN1D5, KCTD20, TTLL4, SH3BGR, BBOX1, RAPGEF4, UBE3D, MOSPD1, STYK1, COPS5, MYLK4, ALPK3, MTHFSD, TMOD4, GRB10, TMEM163, FRMD5, TSLIG3A, FHOD1, TENT5B, MTHFD2, PNRC2, ATP6V0A1, MBD2, NT5C1A, FSD2, USP2, RHOV, CCDC92, LGALSL, CPT1A, SESN2, SCRN3, SACS
Column: 12864_2025_Article_11963.nxml-Table_1-Gene_name_1

Genes (18): AMBP, TAP1, ALB, MYBPC3, FIGNL2, PTX3, TLR2, GNLY, TC2N, FETUB, LVRN, SPARC, FGB, RARRES2, MDK, PHGDH, TGFBR2, KCNQ4
Column: 12864_2025_Article_11963.nxml-Table_2-Gene_name

Genes (11): PPP1R1A, FMOD, WDR41, THY1, ALDH1A1, CHRNA9, INTS2, PBX1, LANCL1, DAZL, CBLN2
Column: 12864_2025_Article_11963.nxml-Table_2-Gene_name_1

Genes (322): GRIN2A, TMEM163, CD82, CHST15, MICALL2, ATL1, OLFML3, ST14, DDB1, METRNL, MTHFSD, AEBP1, BEAN1, LSAMP, PENK, DEGS2, AKR1B10, CHGB, RAPGEF4, SLTM, WLS, TNNT2, PRELP, ADAMTS14, CDKN1C, NCKAP5, USP18, PDGFRL, CYP7B1, SEC61A1, CHST3, ETNK2, YPEL1, WNT11, DLGAP3, TNN, WDR86, RNASEL, SOD3, ENPP2, NARF, TNFSF10, KCTD20, CDC42EP1, WFDC1, MMP23B, CACFD1, GFPT1, ACKR4, BCAN, GPM6A, BCL6, CELF6, CSF1, COQ8A, RSPO3, ADGRL3, ELFN2, SSTR2, RGCC, ASPNAT, GPR162, MYLK4, ASB18, NMRAL1, BRD10, P4HA3, GCGR, NCALD, MASP1, IL1B, CPT1A, SORBS3, MYOG, EGFL6, RAB23, HAS2, RCHY1, SOAT1, TENT5B, PLA2G3, FGD3, NBL1, CNR1, ZNF385D, DTD1, MYOM3, ZNF469, SBNO2, HTRA1, ARF3, NKD1, SELENOM, DSG2, SPON1, MYL10, TNFAIP6, SAG, CHRNA1, ADRA2A, SH3GL1, TMOD1, CDK14, VPS37C, EPHA3, VAV2, TUBA4A, KCNS2, CYP2D6, SCG3, CDH11, ADAM12, ADAMTS10, CRH, DCN, TSLIG3A, CPXM1, LPL, MLANA, CDH2, APOA1, DCDC2, HEBP1, VAT1L, EVL, FNDC5, CYBRD1, PLIN1, MYOZ2, AFAP1, SERPINE2, ATP8A2, AQP1, RCC2, OSR1, THY1, PGAP4, LIMA1, SESN2, TUBAL3, IL1R2, VCAN, SCN5A, PTX3, PDGFB, PPARG, MGLL, KCNK2, SIK1, ADAMTS3, ISLR, CSPG5, OAF, CEMIP, CNMD, PCDH11X, SYNDIG1L, THBS2, STK17A, KANK4, GRB10, CD44, TTC9, MSX1, ATP6V1G1, ADORA1, MAP1B, KCTD17, TLL1, COL3A1, UBE3D, GAS1, TMOD4, CA13, HPCAL1, ARC, MMP2, PNRC2, CILP, FREM1, FGF2, PRRX2, SCRN3, MMP27, JDP2, OASL, ATP6V0A1, COLQ, UGDH, MYH15, KRT24, SLC15A2, HSF2, RCSD1, PITPNM1, SLIT3, COBL, ADAMTS18, LAD1, SLC1A2, AKR1D1, LHFPL3, BCAS1, FHL1, EXPH5, USP2, RHOF, RYR1, LRP4, GFPT2, SCARA3, CTHRC1, PCDH15, FSCN1, DBN1, VPS37A, BRSK1, POGLUT2, SELENBP1, LRRC17, TTLL4, PRKN, ESM1, NELL1, EIF2AK2, TPM2, SLC6A17, EVA1B, MDK, PDLIM4, ATP23, LHFPL1, GALNT15, SIAH1, CALB2, TMEM200B, MTSS2, GULP1, AMFR, COMMD5, KIF26B, TSKU, STOML1, TGFBR2, MX1, TRIM9, ACTC1, FBLN1, ARL11, RNF14, TLR5, RHOV, TNFRSF1A, PLN, MAOB, DACT1, ST6GAL2, GPR18, WNT1, MYO1D, ECRG4, BDKRB1, PCDHGC3, LMOD2, PARVB, TRPM8, PTK7, POGLUT3, CAPN5, CAB39L, LDHB, MYBPC3, B3GNT9, GREB1L, SCN4B, GJA1, COL16A1, LY6E, FAAP100, NRN1, GLDN, ATN1, NEURL4, TMEM119, G0S2, SSBP4, PDGFRB, APCDD1L, DPYSL3, FMNL2, FRMD6, HS3ST2, ATP2C2, B3GNT5, IRF4, TPM3, TRIM36, GDF6, OLFML2B, SRSF5, ABCF2, TNNI1, SHISAL1, CCL21, FHDC1, RERG, CACNB3, PRSS12, SMTN, GAPDH, ACSBG1, CCDC92, LTBP1, OPN1LW, BMPER, FN1, EPHB6, ITGA3, FZD1, NES, CKMT1B, SACS
Column: 12864_2025_11963_MOESM4_ESM.xlsx-WB-males-Unnamed_1

Genes (16): ALB, PPP1R1A, AMBP, THY1, FETUB, WDR41, GNLY, PBX1, FGB, RARRES2, SPARC, PHGDH, INTS2, KCNQ4, LVRN, TAP1
Column: 12864_2025_11963_MOESM4_ESM.xlsx-WB-females-Unnamed_1

Genes (13): ALDH1A1, PTX3, CBLN2, LANCL1, MYBPC3, FMOD, LVRN, TLR2, DAZL, FIGNL2, MDK, TGFBR2, TC2N
Column: 12864_2025_11963_MOESM4_ESM.xlsx-WS-females-Unnamed_1

Paper: PMC12369168
